Paper: PMC8076222
Gene lists read by software from the paper's tables and supplementary files (Rummagene). Names were converted to human gene symbols, whatever the organism studied; row order is not kept.

Column: 41598_2021_87970_MOESM1_ESM.xlsx-Table_S4-Unnamed_1
Caption: identified in each library and the corresponding gene numbers are provided in Supplementary Table **S1**  Supplementary Information
Genes (181): GEN1, RPL4, POLR2L, ZCWPW1, ANAPC16, HDLBP, VMA22, HNRNPK, IER2, TK1, AP4M1, TSPAN4, CDC45, CENPL, HYPK, DRAM2, RO60, TOX4, SPHK2, ZFC3H1, B3GALT6, TMA7, RPS23, MCM7, HIRIP3, EXOC3, ERMAP, DNAJC8, TFB2M, TBC1D17, HNRNPH3, DDX31, IKBKG, BAD, NUP62, FIRRM, FADS2, SZT2, OSGEP, NOC2L, UNG, HCFC1R1, CDC123, POLR2H, ARPC5, SRSF9, DYNLL1, GALNT6, KRT8, SMIM19, SAFB, GABPA, G6PD, FEN1, ACTA2, KHNYN, CIB1, NOP14, SVBP, FAM120A, YBEY, C11orf68, ZNF721, TK2, FIBP, SLC5A6, NDUFC1, INO80E, TRADD, HNRNPDL, LTBR, ANKIB1, TLCD1, MRE11, SHOX2, DNTTIP1, PSME3IP1, ANAPC11, FAM120AOS, ITPA, DHFR, EML3, MYL5, PPCS, NDUFS1, TMEM127, ENOPH1, SGCE, MASTL, MFSD11, ATRAID, GRIN2D, SCNM1, LONP1, ASCC1, ABHD15, SLC20A2, MSH3, STRN3, GGA3, SEZ6L2, TP53I13, CDK2, CLDN6, DRC4, AFMID, HGS, MEPCE, SCNN1A, PAAF1, GFER, FAS, ATF5, CEP44, APEX1, AAMP, ZBTB1, FADS1, CEP63, CNST, PPP1R15A, SDF4, SSH2, CEPT1, PRDX5, NCAPD2, PNKD, TRIR, THOC6, NUDT5, SAFB2, DNAJC17, CNTROB, PML, TRMT5, CKLF, NAA15, MRPL14, YME1L1, C18orf54, DNAAF5, UCHL5, PEX13, ANAPC13, GNPTG, PNO1, DDAH1, PIGG, GTF3C4, SQSTM1, TNFRSF12A, TRIP12, IDUA, CIAO1, MUS81, ATG4B, AMIGO2, HSF4, ZNF22, DGKA, EIF5B, RPAIN, SLC38A6, ATP5PF, PRKAR1B, ZFYVE19, RFNG, DNAAF10, MGAT4B, SLC4A2, METTL8, MUTYH, RMI1, TMEM116, EME2, CLN3, AP4B1, PMS1, PYM1, H2AJ, KDELR1
